Gene lists read by software from the paper's tables and supplementary files (Rummagene). Names were converted to human gene symbols, whatever the organism studied; row order is not kept.

Genes (736): AARS1 AARS2 AASS ABCB4 ABCC6 ABCC8 ABCC9 ABCD1 ABL1 ACADM ACADS ACADVL ACO2 ACOX1 ACSF3 ACSL4 ACTA1 ACTA2 ACTG1 ACTG2 ACVRL1 ADA2 ADAMTSL2 ADAMTSL4 ADCY5 ADGRE2 ADGRG1 ADNP AFG2A AFG3L2 AGA AGL AGXT AHDC1 AICDA AKR1D1 ALDH4A1 ALDOB ALG12 ALG13 ALG6 ALMS1 ALOX12B AMER1 AMT ANKRD11 ANKRD26 ANO5 ANTXR2 AP1S2 AP3B2 AP4B1 AR ARG1 ARHGEF10 ARID1A ARID1B ARSA ARSB ARX ASH1L ASPM ASS1 ATL1 ATM ATP1A1 ATP1A3 ATP6AP1 ATP7A ATP7B ATP8B1 ATXN7 AUTS2 B3GLCT B9D1 BBS2 BCKDHA BCKDHB BCL11A BCS1L BHLHA9 BICD2 BMP2 BMPER BMPR1B BPTF BRAF BRAT1 BRCA2 BRWD3 BSCL2 BTK C1R C2 C8B C9orf72 CACNA1A CACNA1E CACNA1G CAPN1 CAPN3 CARD11 CARMIL2 CARS1 CASK CBS CCDC39 CCN6 CD3G CD40LG CDCA7 CDH15 CDKL5 CENPE CEP290 CEP63 CEP83 CHAMP1 CHCHD10 CHD2 CHD4 CHD7 CHEK2 CHKB CHM CHMP2B CHRNA1 CHRNA4 CHST3 CLCN1 CLCN4 CLN3 CLN5 CLN6 CNKSR2 CNTNAP2 COG5 COG6 COL10A1 COL11A1 COL11A2 COL18A1 COL1A1 COL1A2 COL2A1 COL3A1 COL4A1 COL5A1 COL5A2 COL5A3 COL6A1 COL6A2 COL6A3 COL9A2 COL9A3 COMP COQ4 COQ8A CPOX CPS1 CPT2 CREBBP CRTAP CSF1R CSNK2A1 CSNK2B CSPP1 CTLA4 CUL4B CWF19L1 CXCR4 CYBB CYP1B1 CYP24A1 DBT DCC DDR2 DDX11 DDX3X DEAF1 DEPDC5 DES DHH DICER1 DLD DLG3 DMD DMRT1 DNAAF1 DNAAF11 DNAAF19 DNAAF2 DNAAF4 DNAH11 DNAH5 DNAI1 DNAJC3 DNM1 DNM2 DNMT3A DNMT3B DOCK8 DOK7 DRD2 DYM DYNC1H1 DYNC2H1 DYRK1A DYSF EBF1 EBP ECEL1 EDA EEF1A2 EFNB1 EFTUD2 EHMT2 EIF2B4 EIF2B5 ELN EP300 ERCC2 ERCC5 ERCC6L2 ERCC8 ESCO2 ESPN ETFA ETFB ETFDH EVC EXT1 EXT2 EYS FA2H FAM111A FARS2 FAS FBN1 FBXL4 FBXO7 FGD1 FGF9 FGFR1 FGFR2 FGFR3 FHL1 FKRP FLAD1 FLCN FLNA FLNB FLNC FOLR1 FOXC1 FOXE3 FOXP2 FOXRED1 FRAS1 FSHB FSIP2 G6PD GAA GABRB1 GABRB3 GABRG2 GALC GALNS GATA2 GATA3 GBA1 GBE1 GCDH GCH1 GDF5 GFPT1 GJA3 GJA8 GJB1 GJB2 GJC2 GLA GLB1 GLDC GLE1 GLI3 GLUL GNAO1 GNAS GNRHR GORAB GPD1 GPIHBP1 GREB1L GRHL2 GRIA3 GRIN1 GRIN2A GRIN2B GSS GSTP1 HADHA HAX1 HCFC1 HDAC4 HDAC8 HGSNAT HIBCH HIKESHI HINT1 HIVEP2 HLCS HNMT HRAS HSD17B10 HSF4 HSPB1 HTT HUWE1 IDH1 IDS IDUA IFITM5 IFT43 IKBKG IKZF1 IL12RB1 IL12RB2 IL17RC IL6ST INF2 INPPL1 IQSEC2 IRF2BPL ISCU ITGB2 ITPR1 JAG1 JAK3 KANSL1 KARS1 KAT6B KCNC1 KCNH5 KCNQ2 KCNT1 KCTD3 KDM5C KDM6A KIAA0753 KIDINS220 KIF11 KIF1A KIF1B KIF22 KIF2A KMT2A KMT2C KMT2D KRAS L1CAM LAMA1 LAMA2 LARS1 LARS2 LBR LEPR LHCGR LIFR LIPA LMNA LMX1B LONP1 LOX LPIN1 LPL LRBA LRP2 LRP5 LRP6 LRSAM1 LTBP2 LZTR1 MAGEL2 MAMLD1 MAP3K1 MAP3K7 MAT1A MATN3 MBD5 MC1R MCCC2 MCEE MCM3AP MECOM MECP2 MED13L MEF2C MEFV MERTK MFAP5 MFN2 MFRP MFSD8 MICOS13 MKS1 MMAA MMACHC MME MMP21 MMUT MOCS2 MPI MPL MPV17 MPZ MRPL44 MSH2 MSH6 MSTO1 MT-ATP6 MT-ND1 MT-ND3 MT-ND5 MT-ND6 MTHFR MTMR2 MTO1 MTR MTRFR MUSK MYBPC3 MYD88 MYH11 MYH2 MYH3 MYH7 MYH8 MYL3 MYO15A MYO18B MYSM1 NAA10 NAF1 NARS2 NAXE NBAS NBN NCAPD3 NCF2 NDUFAF5 NDUFS8 NEB NEFH NEU1 NEXMIF NF1 NFIX NFKB1 NIPBL NLGN3 NLRP3 NOTCH1 NPC1 NPHP3 NPHP4 NPR2 NR2F1 NR3C1 NR5A1 NRP2 NSD1 NSD2 NTHL1 NUS1 OBSL1 OCRL OPA1 OPA3 OPLAH OPTN PACS1 PAFAH1B1 PAK3 PALB2 PAPSS2 PAX6 PCCA PCCB PCDH19 PCK1 PDE6B PDGFRB PDHA1 PDHB PDK3 PDZD7 PEPD PEX1 PEX5 PEX6 PGAP1 PHEX PHF8 PHGDH PHKA1 PHKA2 PIBF1 PIEZO1 PIEZO2 PIGA PIGG PIGT PIK3CD PIK3R2 PITX3 PKD1 PKD2 PKLR PLA2G6 PLEKHG5 PLOD2 PLP1 PLPBP PLS3 PMM2 PMS2 PNPLA6 PNPT1 POC1B POGLUT1 POGZ POLG POLR1C POLR3A POLR3B POMGNT1 PORCN PPA2 PPP2R5D PPT1 PRG4 PRKAG2 PRKCG PRKG1 PRNP PRRT2 PRSS1 PRUNE1 PTCH1 PTEN PTPN11 PTS PURA PXDN PYGL PYGM RAB27A RAG2 RAI1 RANBP2 RARS1 RASA1 RBMX RECQL4 RERE RFC1 RIT1 RMP64 RNASEH1 RNASEH2B RNF216 ROBO2 RP1L1 RPL5 RPS19 RPS26 RPS7 RSPH9 RUNX1 RYR1 SACS SALL1 SALL4 SAMD9L SATB2 SBDS SBF1 SBF2 SCN1A SCN2A SCN4A SCN8A SDHA SDHB SDHC SDHD SELENON SERPINA1 SETBP1 SGCA SGCB SGCD SGCE SGSH SH2D1A SH3TC2 SHANK3 SIN3A SLC12A2 SLC19A3 SLC20A2 SLC25A12 SLC26A2 SLC26A7 SLC2A1 SLC3A1 SLC6A1 SLC6A17 SLC6A8 SLC9A6 SMAD3 SMAD6 SMARCAL1 SMARCB1 SMC1A SMC3 SMCHD1 SMPD1 SNAP25 SOD1 SOS1 SOS2 SOX5 SP110 SPAST SPECC1L SPG11 SPG7 SPTA1 SPTAN1 SPTBN2 SRCAP SRD5A2 SRP54 STAT2 STAT3 STUB1 STXBP1 SUFU SYN1 SYNE1 SYNE2 SYNGAP1 TAB2 TAF1 TAP1 TBC1D24 TBCD TBCK TBL1XR1 TBX1 TBX5 TBX6 TCF12 TCF3 TCF4 TECTA TENM4 TFG TG TGFB2 TGFB3 TGFBR1 TGFBR2 THOC6 TIA1 TJP2 TMEM126B TMEM240 TMEM260 TMEM67 TNFRSF13B TNNI2 TNNT3 TNXB TP53 TP63 TPK1 TPM2 TPO TPP1 TRAF3 TRPV4 TSHR TTC21B TTC7A TTI2 TTN TTR TUBA1A TUBB1 TUBB2B TUBB3 TUBGCP6 TWIST1 UBA1 UBA5 UBE3B UBTF UGT1A1 UROS USH2A VCP VMA12 VPS33B WAC WARS2 WASHC5 WDR19 WDR45 WDR62 WFS1 WNK1 WT1 WWOX XDH XPOT XRCC1 YIF1B YWHAG ZBTB24 ZEB2 ZIC2 ZMPSTE24 ZMYND10
Column: 13073_2021_855_MOESM3_ESM.xlsx-Reported_genes_and_variants-Table_S7_List_of_genes_and_variants_reported_in_cases
Caption: Within the group of 129**3**  Additional file 3: Table S7. List of genes and variants reported in cases

Genes (861): AARS2 AASS ABAT ABCC8 ABCD1 ABCD4 ABHD12 ABHD5 ACAD8 ACAD9 ACADM ACADS ACADSB ACADVL ACAT1 ACER3 ACO2 ACOX1 ACSF3 ACY1 ADA ADAR ADCK2 ADCY5 ADK ADPRS ADSL ADSS1 AFG3L2 AGA AGK AGL AGPS AGXT AHCY AIFM1 AIMP1 AKR1D1 ALAD ALAS2 ALDH18A1 ALDH3A2 ALDH4A1 ALDH5A1 ALDH6A1 ALDH7A1 ALDOA ALDOB ALG1 ALG11 ALG12 ALG13 ALG14 ALG2 ALG3 ALG6 ALG8 ALG9 ALKBH1 ALPL AMACR AMN AMPD1 AMPD2 AMT ANTXR2 AP1S1 AP3B1 AP3D1 AP5Z1 APRT ARG1 ARL3 ARSA ARSB ASAH1 ASL ASNS ASPA ASS1 ATAD3A ATAD3B ATAD3C ATIC ATP13A2 ATP1A1 ATP5F1D ATP5F1E ATP5MK ATP6AP1 ATP6V0A2 ATP7A ATP7B ATPAF2 AUH B4GALNT1 B4GALT1 B4GALT7 BAAT BCAT2 BCKDHA BCKDHB BCKDK BCS1L BLOC1S3 BOLA3 BSCL2 BTD C1QBP CA5A CACNA1A CACNA1E CACNA1S CAD CARS1 CARS2 CAT CBS CCDC174 CCDC88C CD320 CEP89 CERS1 CHCHD10 CHKB CISD2 CLDN16 CLN3 CLN5 CLN6 CLN8 CLPB CLPP CLTC CMPK2 CNKSR2 COA5 COA6 COA7 COA8 COASY COG1 COG2 COG4 COG5 COG6 COG7 COG8 COLGALT1 COQ2 COQ4 COQ5 COQ6 COQ7 COQ8A COQ9 COX10 COX14 COX15 COX20 COX4I1 COX4I2 COX5A COX6B1 COX8A COXFA4 CP CPOX CPS1 CPT1A CPT2 CRAT CRPPA CTH CTNS CTSA CTSD CTSF CTSK CUBN CWF19L1 CYP27A1 CYP7B1 D2HGDH DARS1 DARS2 DBH DBT DCAF17 DDC DEGS1 DGAT1 DGUOK DHCR24 DHCR7 DHDDS DHFR DHODH DHPS DIAPH1 DLAT DLD DMGDH DNA2 DNAJC12 DNAJC19 DNAJC3 DNAJC5 DNM1L DOLK DPAGT1 DPM1 DPM2 DPM3 DPYD DPYS DTNBP1 EARS2 EBP ECHS1 ECM1 ECSIT EIF2B1 EIF2B2 EIF2B3 EIF2B4 EIF2B5 ELAC2 ELOVL4 ELOVL5 ENO3 EPG5 EPHX1 EPM2A EPRS1 ERAL1 ERCC6 ETFA ETFB ETFDH ETHE1 EXOSC3 EXOSC8 EXT1 EXT2 FA2H FAH FAM149B1 FAR1 FARS2 FARSB FASTKD2 FBP1 FBXL4 FDFT1 FDX2 FDXR FECH FH FIG4 FLAD1 FMO3 FOLR1 FOXI1 FOXRED1 FTCD FTL FUCA1 FUT8 FXN G6PC1 G6PD GAA GABBR2 GABRG2 GALC GALE GALK1 GALNS GALNT3 GALT GAMT GATB GATC GATM GBA1 GBE1 GCDH GCH1 GCK GCLC GCSH GFER GFM1 GGT1 GJC2 GK GLA GLB1 GLDC GLRA1 GLRX5 GLS GLUD1 GLUL GLYCTK GM2A GMPPA GMPPB GNAO1 GNE GNMT GNPAT GNPTAB GNPTG GNS GOT2 GPD1 GPHN GPR161 GRHPR GRN GSS GTPBP3 GUSB GYG1 GYG2 GYS1 GYS2 HAAO HACE1 HADH HADHA HADHB HARS1 HCFC1 HEPACAM HEXA HEXB HGD HGSNAT HIBCH HIKESHI HLCS HMBS HMGCL HMGCS2 HOGA1 HPD HPRT1 HPS1 HPS3 HPS4 HPS5 HPS6 HSD17B10 HSD17B4 HSD3B7 HSPD1 HTRA2 HYAL1 HYCC1 HYOU1 IARS1 IARS2 IBA57 IDH2 IDH3A IDS IDUA IER3IP1 IFIH1 IGSF1 INSR IRF2BPL ISCA1 ISCA2 ISCU IVD JAG1 KARS1 KCNA4 KCNJ11 KIF5A KYNU L2HGDH LAMA1 LAMP2 LARS1 LARS2 LBR LDHA LHX4 LIAS LIPA LIPE LIPT1 LIPT2 LMBRD1 LNPK LONP1 LPIN1 LRP2 LRPPRC LYRM4 LYRM7 MAG MAGED2 MAGEL2 MAGT1 MAN1B1 MAN2B1 MANBA MAOA MARS2 MAT1A MBD5 MCAT MCCC1 MCCC2 MCEE MCOLN1 MECR MFF MFN2 MFSD8 MGAT2 MGME1 MICOS13 MICU1 MICU2 MIEF2 MIPEP MLC1 MLPH MLYCD MMAA MMAB MMACHC MMADHC MMUT MOCS1 MOCS2 MOCS3 MOGS MPC1 MPDU1 MPI MPV17 MRM2 MRPL12 MRPL44 MRPL57 MRPS14 MRPS16 MRPS2 MRPS22 MRPS23 MRPS34 MRPS7 MSL3 MSTO1 MTFMT MTHFD1 MTHFR MTO1 MTPAP MTR MTRR MVK MYO5A MYORG NAA10 NADK2 NAGA NAGLU NAGS NALCN NANS NARS2 NAXD NAXE NBAS NDST1 NDUFA1 NDUFA10 NDUFA11 NDUFA12 NDUFA13 NDUFA2 NDUFA6 NDUFA8 NDUFA9 NDUFAF1 NDUFAF2 NDUFAF3 NDUFAF4 NDUFAF5 NDUFAF6 NDUFAF8 NDUFB1 NDUFB10 NDUFB11 NDUFB3 NDUFB6 NDUFB8 NDUFB9 NDUFC2 NDUFS1 NDUFS2 NDUFS3 NDUFS4 NDUFS5 NDUFS6 NDUFS7 NDUFS8 NDUFV1 NDUFV2 NDUFV3 NEU1 NFE2L2 NFS1 NFU1 NGLY1 NKX6-2 NOTCH2 NPC1 NPC2 NSDHL NSUN3 NT5C3A NUBPL NUS1 OAT OCRL OGDH OPA1 OPA3 OPLAH OTC OXA1L OXCT1 PAH PAK1 PANK2 PARK7 PARS2 PAX7 PAXBP1 PC PCBD1 PCCA PCCB PCK1 PCLO PCYT1A PDE10A PDE12 PDHA1 PDHB PDHX PDK3 PDP1 PDSS1 PDSS2 PEPD PET100 PET117 PEX1 PEX10 PEX11B PEX12 PEX13 PEX14 PEX16 PEX19 PEX2 PEX26 PEX3 PEX5 PEX6 PEX7 PFKM PGAM2 PGAP2 PGK1 PGM1 PGM3 PHGDH PHKA1 PHKA2 PHKB PHKG2 PHYH PIGA PIGM PIGN PIGO PIGQ PIGS PIGT PIGV PIGW PIK3R4 PITRM1 PKLR PLA2G6 PLAA PLIN5 PMM2 PMPCA PMPCB PNP PNPLA2 PNPLA4 PNPLA6 PNPO PNPT1 POLG POLG2 POLR1A POLR1C POLR3A POLR3B POLRMT POMGNT1 POMT1 PPA2 PPCS PPM1K PPOX PPP1R15B PPP1R21 PPP2R1A PPP2R5D PPT1 PRKAG2 PRMT7 PRODH PRODH2 PRPS1 PRUNE1 PSAP PSPH PTCD1 PTS PURA PUS1 PUS7 PYCR1 PYCR2 PYGL PYGM PYROXD1 QDPR QRSL1 RAB11B RAB27A RAB3GAP1 RANBP2 RARS1 RARS2 REPS1 RFT1 RMND1 RNASEH1 RNF13 RNF213 RPIA RRM2B RTN4IP1 RYR1 SARS2 SC5D SCN8A SCO1 SCO2 SCP2 SCYL1 SDHA SDHAF1 SDHAF2 SDHB SDHC SDHD SELENOI SERAC1 SFXN4 SGSH SLC13A3 SLC16A1 SLC16A2 SLC17A5 SLC19A2 SLC19A3 SLC1A1 SLC1A4 SLC20A2 SLC22A5 SLC25A1 SLC25A10 SLC25A12 SLC25A13 SLC25A15 SLC25A19 SLC25A20 SLC25A22 SLC25A24 SLC25A26 SLC25A3 SLC25A32 SLC25A4 SLC25A42 SLC25A46 SLC27A4 SLC2A1 SLC2A2 SLC30A10 SLC30A9 SLC35A1 SLC35A2 SLC35C1 SLC37A4 SLC39A14 SLC39A4 SLC39A8 SLC3A1 SLC46A1 SLC4A10 SLC52A1 SLC52A2 SLC52A3 SLC5A1 SLC5A2 SLC6A17 SLC6A19 SLC6A3 SLC6A8 SLC6A9 SLC7A1 SLC7A2 SLC7A7 SLC7A9 SLC9A1 SLC9A7 SMARCD1 SMPD1 SMS SNX14 SPG7 SPR SPTBN4 SQSTM1 SRD5A3 SSR4 ST3GAL5 STAT2 STX3 STXBP5L SUCLA2 SUCLG1 SUGCT SUMF1 SUOX SURF1 SYT1 SZT2 TACO1 TAF1 TALDO1 TANGO2 TARS2 TAT TBCD TBCK TBL1X TCN1 TCN2 TDO2 TFAM TH THAP11 TIMM50 TIMM8A TIMMDC1 TJP2 TK2 TKT TMEM106B TMEM126A TMEM126B TMEM165 TMEM240 TMEM260 TMEM70 TMLHE TMTC3 TNNI3 TPK1 TPP1 TRAPPC11 TRAPPC12 TRAPPC2L TRIAP1 TRIM37 TRIT1 TRMT1 TRMT10C TRMT5 TRMU TRNT1 TRPM6 TSFM TTC19 TTPA TUBB2A TUBB3 TUBB4A TUBB4B TUFM TWNK TXN2 TYMP UBQLN2 UBTF UFM1 UGT1A1 UMPS UNC80 UPB1 UQCC2 UQCC3 UQCRB UQCRC2 UQCRFS1 UQCRH UQCRQ UROD UROS VAC14 VAMP2 VARS1 VARS2 VMA12 VMA21 VMA22 VPS11 VPS13D VPS33A VPS53 WARS2 WDR45 WDR45B WFS1 WWOX XDH XPR1 YARS1 YARS2 ZBTB42 ZNHIT3
Column: 13073_2021_855_MOESM2_ESM.xlsx-IEM-Table_S6
Caption: by the 15 different teams in GMCK-RD. In total, there were 34% (n = 1**2**)  Additional file 2: Table S6. Panel gene lists

Genes (620): AAAS AARS1 AARS2 ABCB7 ABCD1 ABHD12 ACAD9 ACADM ACADVL ACOX1 ACP5 ACTA1 ADAMTS10 ADAR ADCY5 ADGRG1 ADGRG6 AFG3L2 AGL AGRN AIFM1 AIMP1 ALDH18A1 ALDH3A2 ALDOA ALS2 AMPD2 ANG ANO10 ANO3 ANO5 ANTXR2 AP1S2 AP4B1 AP4E1 AP4M1 AP4S1 APP APTX AR ARHGEF10 ARSA ASAH1 ASPA ASXL1 ATCAY ATL1 ATL3 ATM ATN1 ATP13A2 ATP1A3 ATP2A1 ATP7A ATP7B ATXN1 ATXN10 ATXN2 ATXN3 ATXN7 B3GALNT2 B4GALNT1 B4GAT1 BAG3 BCAP31 BCS1L BICD2 BIN1 BLTP1 BSCL2 C19orf12 C9orf72 CA8 CACNA1A CACNA1G CACNA1S CAMTA1 CAPN1 CAPN3 CASK CAV3 CFL2 CHAT CHCHD10 CHKB CHMP1A CHMP2B CHRNA1 CHRNB1 CHRND CHRNE CHRNG CHST14 CIC CLCN1 CLCN2 CLN6 CLP1 CNBP CNTNAP1 COASY COL12A1 COL13A1 COL4A1 COL6A1 COL6A2 COL6A3 COLQ COQ2 COQ8A COX10 COX15 COX20 COX6A1 CP CPT2 CRLF1 CRPPA CRYAB CSF1R CSTB CTC1 CWF19L1 CYP27A1 CYP2U1 CYP7B1 D2HGDH DAG1 DARS1 DARS2 DBH DCAF17 DCTN1 DDC DDHD1 DDHD2 DES DGUOK DHFR DKC1 DLAT DMD DMPK DNAJB6 DNAJC12 DNAJC19 DNAJC5 DNAJC6 DNM2 DNMT1 DOK7 DOLK DPAGT1 DPM2 DPYD DYNC1H1 DYSF EARS2 ECEL1 EGR2 EIF2B1 EIF2B2 EIF2B3 EIF2B4 EIF2B5 ELOVL4 ELP1 EMD ENO3 EPG5 EPM2A ERCC6 ERCC8 ERLIN2 ETFA ETFB ETFDH ETHE1 EXOSC3 FA2H FAM20C FBLN5 FBN2 FBXO7 FGD4 FGF14 FGFR2 FGFR3 FHL1 FIG4 FKBP10 FKBP14 FKRP FKTN FLNB FLNC FLVCR1 FLVCR2 FMR1 FOLR1 FOXP2 FTL FUCA1 FUS FXN GAA GALC GAN GBA1 GBA2 GBE1 GCDH GCH1 GDAP1 GFAP GFM1 GFPT1 GJA1 GJB1 GJC2 GLA GLDN GLE1 GMPPB GNAO1 GNE GOSR2 GPAA1 GRID2 GRM1 GRN GYG1 GYS1 HADHA HADHB HARS1 HEPACAM HEXA HEXB HIBCH HINT1 HK1 HNRNPA1 HPCA HSD17B4 HSPB1 HSPB8 HSPD1 HSPG2 HTRA2 HTT HYCC1 IBA57 IFIH1 IGHMBP2 INF2 INPP5K IRF6 ISCU ISG15 ITGA7 ITM2B ITPR1 IVD JAM3 JPH3 KAT6B KBTBD13 KCNA1 KCNC3 KCND3 KCNJ10 KCNJ2 KIDINS220 KIF1A KIF1C KIF5A KLHL40 KLHL41 KLHL7 KMT2B L1CAM L2HGDH LAMA2 LAMB1 LAMP2 LARGE1 LDB3 LDHA LGI4 LITAF LMNA LMNB1 LMOD3 LPIN1 LRP4 LRRK2 LRSAM1 LYRM7 LYST MAOA MAPT MARS2 MATR3 MCOLN1 MECR MEF2C MEGF10 MFN2 MICU1 MLC1 MMACHC MME MMUT MORC2 MPLKIP MPV17 MPZ MRE11 MT-ATP6 MT-ATP8 MT-ND1 MT-ND6 MTFMT MTM1 MTMR2 MTRFR MTTP MUSK MYBPC1 MYH2 MYH3 MYH7 MYH8 MYMK MYO18B MYOT NALCN NDRG1 NDUFA1 NDUFA10 NDUFAF1 NDUFAF2 NDUFAF3 NDUFAF6 NDUFS1 NDUFS2 NDUFS4 NDUFS7 NDUFS8 NDUFV1 NEB NEFL NGF NHLRC1 NIPA1 NKX6-2 NOP56 NOTCH3 NPC1 NPC2 NTRK1 NUBPL OCLN OPA3 OPHN1 OPTN ORAI1 PAFAH1B1 PANK2 PARK7 PAX6 PCCA PCCB PDE10A PDGFB PDGFRB PDHA1 PDP1 PDYN PEX1 PEX10 PEX11B PEX12 PEX13 PEX14 PEX16 PEX19 PEX2 PEX26 PEX3 PEX5 PEX6 PEX7 PFKM PFN1 PGAM2 PGK1 PGM1 PHKA1 PHKB PHYH PIEZO2 PINK1 PLA2G6 PLEC PLEKHG5 PLOD1 PLOD2 PLP1 PMP22 PMPCA PNKD PNKP PNPLA6 POLG POLG2 POLR1C POLR3A POLR3B POMGNT1 POMGNT2 POMK POMT1 POMT2 POR PPP2R2B PRDM12 PRG4 PRKAG2 PRKCG PRKN PRKRA PRNP PRPS1 PRRT2 PRX PSAP PSEN1 PSEN2 PTF1A PTS PYCR2 PYGM QDPR RAB39B RAB7A RAPSN RARS1 RARS2 RBCK1 REEP1 RELN RETREG1 RIPK4 RNASEH2A RNASEH2B RNASEH2C RNASET2 RNF170 RNF216 ROBO3 RRM2B RTN2 RXYLT1 RYR1 SACS SAMHD1 SAR1B SBF2 SCARF2 SCN10A SCN11A SCN4A SCN9A SCO1 SCO2 SCP2 SDHA SDHAF1 SDHB SELENON SEPSECS SERAC1 SETX SGCA SGCB SGCD SGCE SGCG SH3TC2 SIGMAR1 SIL1 SKI SLC12A6 SLC16A2 SLC17A5 SLC18A2 SLC18A3 SLC19A3 SLC1A3 SLC1A4 SLC20A2 SLC22A5 SLC25A12 SLC25A19 SLC25A4 SLC25A46 SLC2A1 SLC30A10 SLC39A14 SLC52A2 SLC52A3 SLC5A7 SLC6A3 SLC9A6 SMAD3 SMAD4 SMN1 SNCA SNX14 SOD1 SOX10 SPART SPAST SPEG SPG11 SPG21 SPG7 SPR SPTBN2 SPTLC1 SPTLC2 SQSTM1 SRD5A3 STAC3 STIM1 STUB1 SUCLA2 SUCLG1 SUMF1 SURF1 SYNE1 SYNJ1 TACO1 TARDBP TBK1 TBP TCAP TFG TGFB2 TGFB3 TGFBR1 TGFBR2 TGM6 TH THAP1 TIA1 TINF2 TK2 TMEM240 TNNI2 TNNT1 TNNT3 TOE1 TOR1A TPM2 TPM3 TPP1 TRAPPC11 TREM2 TREX1 TRIM32 TRIP4 TRPA1 TRPV4 TSEN2 TSEN34 TSEN54 TSFM TTBK2 TTC19 TTN TTPA TTR TUBA1A TUBB2B TUBB3 TUBB4A TWNK TYMP TYROBP UBA1 UBQLN2 USP18 VAC14 VAPB VCP VIPAS39 VLDLR VMA21 VPS13A VPS13D VPS33B VPS35 VRK1 WASHC5 WDR45 WDR45B WDR73 WDR81 WFS1 WNK1 WWOX XPR1 YARS1 YY1 ZC4H2 ZFYVE26 ZMPSTE24
Column: 13073_2021_855_MOESM2_ESM.xlsx-NMD-Table_S6
Caption: by the 15 different teams in GMCK-RD. In total, there were 34% (n = 1**2**)  Additional file 2: Table S6. Panel gene lists

Genes (352): AARS1 ABAT ACTL6B ADAM22 ADAR ADCY5 ADRA2B ADSL AFG2A AFG3L2 AGTR2 AIMP1 AKT3 ALDH5A1 ALDH7A1 ALG1 ALG11 ALG13 ALG14 ALG3 ALG6 AMT ANKRD11 AP2M1 AP3B2 AP4S1 APP ARHGEF9 ARID1B ARV1 ARX ASAH1 ASNS ASXL3 ATP13A2 ATP1A2 ATP1A3 ATP6AP2 ATP6V1A ATP7A ATXN2 BRAT1 BRWD3 BSCL2 CACNA1A CACNA1D CACNA1E CACNA2D1 CACNA2D2 CAD CAMK2A CAMK2B CASK CDKL5 CERS1 CERT1 CHD2 CHRNA2 CHRNA4 CHRNA7 CHRNB2 CLCN4 CLN3 CLN5 CLN6 CLN8 CLTC CNKSR2 CNNM2 CNPY3 CNTN2 CNTNAP2 COL4A1 CPA6 CPLX1 CRADD CSNK2B CSTB CTSD CTSF CUX2 CYFIP2 DCX DDX3X DEAF1 DENND5A DEPDC5 DHDDS DNAJC5 DNM1 DNM1L DNMT3A DOCK7 DOLK DPM1 DPM2 DPYD DYNC1H1 DYRK1A EEF1A2 EHMT1 EIF2S3 EPM2A FGF12 FGF13 FGFR3 FLNA FOLR1 FOXG1 FOXP1 FRRS1L GABBR2 GABRA1 GABRA2 GABRA3 GABRA5 GABRB1 GABRB2 GABRB3 GABRG2 GAL GAMT GATM GCSH GLDC GLRA1 GLS GNAO1 GNB1 GNB5 GOSR2 GPAA1 GPHN GRIA3 GRIA4 GRIN1 GRIN2A GRIN2B GRIN2D GRN GUF1 HACE1 HCN1 HECW2 HIVEP2 HNRNPH2 HNRNPU HSD17B10 IQSEC2 IRF2BPL ITPA KANSL1 KCNA1 KCNA2 KCNB1 KCNC1 KCND2 KCNH1 KCNH5 KCNJ10 KCNMA1 KCNQ1 KCNQ2 KCNQ3 KCNQ5 KCNT1 KCNT2 KCTD7 KDM5C KIF1A KIF5A KIF5C KMT2A LGI1 LIAS LMNB2 LNPK MAGEL2 MAGI2 MAPK10 MBD5 MBOAT7 MDH2 MECP2 MED13L MED17 MED23 MEF2C MFF MFSD8 MID2 MOCS1 MOCS2 MTHFS MTOR NAA10 NACC1 NAPB NECAP1 NEDD4 NEUROD2 NEXMIF NF1 NGLY1 NHLRC1 NPRL2 NPRL3 NR2F1 NRXN1 NTRK2 NUS1 OPHN1 OTUD6B PACS2 PAFAH1B1 PAK1 PAK3 PAX7 PCDH12 PCDH19 PHACTR1 PIGA PIGC PIGG PIGH PIGL PIGN PIGO PIGP PIGQ PIGS PIGT PIGW PLCB1 PLP1 PLPBP PNKP PNPO POLG PPP1CB PPP2R1A PPP3CA PPT1 PRDM8 PRICKLE1 PRICKLE2 PRRT2 PRUNE1 PTPN23 PURA RAB11A RAB11B RAB39B RAPGEF2 RARS2 RBSN RELN RFT1 RHOBTB2 RNASEH2A RNASEH2B RNASEH2C RNF13 ROGDI RORA RORB RUSC2 SAMD12 SAMHD1 SCARB2 SCN1A SCN1B SCN2A SCN3A SCN8A SCN9A SEPSECS SERPINI1 SETBP1 SETD1B SGCE SHANK3 SIK1 SLC12A5 SLC13A5 SLC1A2 SLC1A4 SLC25A12 SLC25A22 SLC2A1 SLC35A2 SLC35A3 SLC39A8 SLC45A1 SLC6A1 SLC6A8 SLC9A6 SMARCA2 SMC1A SNAP25 SORCS3 SPTAN1 SRPX2 ST3GAL3 ST3GAL5 STAMBP STRADA STT3B STX1B STXBP1 STYXL1 SUMF1 SV2A SYN1 SYNGAP1 SYNJ1 SYP SZT2 TBC1D24 TBCD TBL1XR1 TCF4 TDP2 TMTC3 TNRC6A TPP1 TRAK1 TRAPPC12 TRAPPC6B TREX1 TRIM8 TRPM6 TSC1 TSC2 TUBA1A TUBB2A TUBB2B UBA5 UBE3A UFC1 UNC80 VARS1 WASF1 WDR26 WDR45 WDR45B WDR62 WWOX YWHAG ZBTB18 ZEB2 ZNHIT3
Column: 13073_2021_855_MOESM2_ESM.xlsx-EP-Table_S6
Caption: by the 15 different teams in GMCK-RD. In total, there were 34% (n = 1**2**)  Additional file 2: Table S6. Panel gene lists

Genes (419): ACD ACP5 ACTB ADA ADA2 ADAM17 ADAR AICDA AIRE AK2 ALG1 ALPI AP3B1 AP3D1 APOL1 ARHGEF1 ARPC1B ATM ATP6AP1 B2M BACH2 BCL10 BCL11B BLM BLNK BLOC1S6 BTK C1QA C1QB C1QBP C1QC C1R C1S C2 C3 C4A C4B C5 C6 C7 C8A C8B C8G C9 CA2 CARD11 CARD14 CARD9 CARMIL2 CASP10 CASP8 CCBE1 CD19 CD247 CD27 CD28 CD3D CD3E CD3G CD4 CD40 CD40LG CD46 CD48 CD55 CD59 CD70 CD79A CD79B CD81 CD8A CDC42 CDCA7 CEBPE CFB CFD CFH CFHR1 CFHR3 CFI CFP CHD7 CHUK CIB1 CIITA CLCN7 CLEC16A CLEC7A CLPB COLEC11 COPA COPG1 CORO1A CR2 CSF2RA CSF2RB CSF3R CTC1 CTLA4 CTPS1 CTSC CXCR4 CYBA CYBB CYBC1 DBR1 DCLRE1B DCLRE1C DEF6 DKC1 DNAJC21 DNASE1L3 DNASE2 DNMT3B DOCK11 DOCK2 DOCK8 ELANE EPG5 ERBIN ERCC6L2 EXTL3 FAAP24 FADD FAS FASLG FAT4 FCGR3A FCHO1 FCN3 FERMT1 FERMT3 FLT4 FOXC2 FOXN1 FOXP3 FPR1 G6PC1 G6PC3 G6PD GATA1 GATA2 GFI1 GIMAP5 GIMAP6 GINS1 GJA1 GJC2 HAVCR2 HAX1 HELLS HMOX1 HYOU1 ICOS ICOSLG IFIH1 IFNAR1 IFNAR2 IFNGR1 IFNGR2 IGLL1 IKBKB IKBKG IKZF1 IL10 IL10RA IL10RB IL12B IL12RB1 IL12RB2 IL17F IL17RA IL17RC IL18BP IL1RN IL21 IL21R IL23R IL2RA IL2RB IL2RG IL36RN IL6R IL6ST IL7R INO80 IRAK1 IRAK4 IRF2BP2 IRF3 IRF4 IRF7 IRF8 IRF9 ISG15 ITCH ITGA9 ITGB2 ITK JAGN1 JAK1 JAK3 KIF11 KMT2D KRAS LAMTOR2 LAT LCK LIG1 LIG4 LPIN2 LRBA LRRC8A LYST MAGT1 MALT1 MAP3K14 MASP1 MASP2 MBL2 MCM4 MEFV MOGS MRE11 MRTFA MS4A1 MSH6 MSN MTHFD1 MVK MYD88 MYO5A MYSM1 NBAS NBN NCF1 NCF2 NCF4 NCOR2 NEIL3 NFAT5 NFE2L2 NFKB1 NFKB2 NFKBIA NHEJ1 NHP2 NKX2-5 NLRC4 NLRP1 NLRP12 NLRP3 NOD2 NOP10 NOTCH1 NRAS NSMCE3 OAS1 ORAI1 OSTM1 OTULIN PARN PEPD PGM3 PIGA PIK3CA PIK3CD PIK3R1 PLCG2 PLEKHM1 PMS2 PNP POLA1 POLD1 POLD2 POLE POLE2 POLR3A POLR3C POLR3F POMP PRF1 PRKCD PRKDC PROX1 PSMA3 PSMB4 PSMB8 PSMB9 PSMG2 PSTPIP1 PTEN PTPN14 PTPRC RAB27A RAC2 RAG1 RAG2 RANBP2 RASA1 RASGRP1 RBCK1 RC3H1 REL RELA RELB RFX5 RFXANK RFXAP RHOH RIGI RIPK1 RNASEH2A RNASEH2B RNASEH2C RNF168 RNF31 RORC RPSA RTEL1 RTP4 SAMD9 SAMD9L SAMHD1 SBDS SEC61A1 SEMA3E SERPING1 SH2D1A SH3BP2 SH3KBP1 SHARPIN SKIC2 SKIC3 SLC11A1 SLC29A3 SLC35C1 SLC37A4 SLC39A7 SLC46A1 SLC7A7 SMARCAL1 SMARCD2 SNX10 SOX18 SP110 SPINK5 SPPL2A SRP54 STAT1 STAT2 STAT3 STAT5B STIM1 STING1 STK4 STN1 STX11 STXBP2 TAP1 TAP2 TAPBP TBK1 TBX1 TCF3 TCIRG1 TCN2 TERT TFRC TGFB1 TGFBR1 TGFBR2 THBD TICAM1 TINF2 TIRAP TLR3 TMC6 TMC8 TNFAIP3 TNFRSF11A TNFRSF13B TNFRSF13C TNFRSF1A TNFRSF4 TNFRSF9 TNFSF10 TNFSF11 TNFSF12 TNFSF13 TOP2B TPP2 TRAF3 TRAF3IP2 TREX1 TRIM22 TRNT1 TSC1 TSC2 TTC7A TYK2 UNC13D UNC93B1 UNG USB1 USP18 USP43 VAV1 VEGFC VPS13B VPS45 WAS WDR1 WIPF1 WRAP53 XIAP ZAP70 ZBTB24 ZNF341
Column: 13073_2021_855_MOESM2_ESM.xlsx-PID-Table_S6
Caption: by the 15 different teams in GMCK-RD. In total, there were 34% (n = 1**2**)  Additional file 2: Table S6. Panel gene lists

Paper: PMC7968334 (part 1 of 2)
